Paper: PMC8034425
Source: Rummagene, which extracts columns of genes from supplementary tables. Genes are given as human symbols even where the study used another organism, and not in the table's order.

Column: DataSheet_1.docx-1-Common_name
Caption: = 0.011, and tumor necrosis factor (TNF)-α (Pa = 0.150, Pi = 0.051) ( **Supplementary Table 1**)  Click here for additional data file
Genes (20): ADORA1, NOS1, ADORA2A, EGFR, NOS2, STAT6, PLA2G2A, DRD1, TGFB1, CDK4, MAP3K5, MTOR, SHBG, HTR6, KDR, HTR2B, NOS3, CXCR2, FGFR1, MKNK1

Column: fonc-11-656738.nxml--Gene
Caption: UGGT1, ATRNL1, AHNAK2, RIMS2, DSP, STXBP5L, DUOX2, PKD1L1, and MYH3 ( Figure 6F , **Table 2**)  Enriched genes in EGFR altered and Unaltered cohorts across the cbioportal databaseRICTORUGGT1ATRNL1AHNAK2RIMS2DSPSTXBP5LDUOX2PKD1L1MYH3IDH1KRAS
Genes (12): PKD1L1, IDH1, RIMS2, UGGT1, STXBP5L, MYH3, DSP, AHNAK2, RICTOR, ATRNL1, DUOX2, KRAS
